Paper: PMC13591785
Source: Rummagene, which extracts columns of genes from supplementary tables. Genes are given as human symbols even where the study used another organism, and not in the table's order.

Column: 12864_2026_13108_MOESM1_ESM.xls-Supplementary_Table_9-Unnamed_1
Genes (746): AANAT ABCC1 ABCF3 ABHD11 ABHD14A ACAD11 ACADM ACAT1 ACSS3 ACTN3 ACVR2A ADAM15 ADAMTSL4 ADCY3 ADCY7 ADH4 AFF3 AGAP4 AKIP1 ALAD ALDH9A1 ALG12 ALKBH5 ALOX15 ALOX5 ALOX5AP ALS2 AMZ2 ANKRD27 ANKRD35 ANKRD36 ANKRD36B ANKRD65 ANPEP ANXA4 ANXA6 AP1S3 APOLD1 APTX ARFGAP3 ARFRP1 ARHGAP22 ARL17A ARRB2 AS3MT ASGR2 ATAD3A ATAD3C ATF4 ATG4B ATIC ATL3 ATP1B1 ATP5MC2 ATP6V1G2 AUH B3GAT1 BAG4 BARD1 BARX2 BATF3 BBX BCAR1 BHMT BNIP2 BORCS7 BRD3 BRD3OS BRD7 BRINP3 BRK1 C19orf33 C1QTNF4 C1orf54 C2orf92 C4A C8orf33 C9orf43 CALM3 CAPN10 CAPZA1 CARD9 CARHSP1 CARMIL1 CASS4 CATSPER2 CATSPERB CAVIN1 CBLIF CBX1 CCDC116 CCDC183 CCDC50 CCDC60 CCDC88B CCDC92 CCL20 CCND2 CCNO CCNT1 CCR5 CCS CD101 CD180 CD1B CD1E CD244 CD40 CD52 CD9 CDC26 CDCA4 CDK10 CEBPZ CENPO CEP170B CEP19 CEP85L CEP97 CEPT1 CERKL CERS5 CFAP251 CFAP44 CFDP1 CHMP1A CHMP4C CHP1 CHST13 CHSY3 CISD1 CLDN15 CLINT1 CLN8 CLOCK CMSS1 COG6 COMMD7 COQ8B CPEB4 CPLX1 CPNE1 CPTP CRELD2 CRK CRYBB2 CRYZ CTH CTSC CTU2 CWC15 CWF19L1 CXCL16 CXCL5 CXCL8 CXCR1 CYB5B CYB5D2 CYTH4 DAGLB DAP DDHD2 DDX59 DELE1 DEMA1 DENND11 DERL3 DESI1 DHODH DHX58 DIP2B DMPK DMRTA1 DMWD DNA2 DNAH10 DNAH5 DNAI7 DNAJC18 DNAJC21 DNMT3B DOCK7 DOK6 DPP9 DR1 DRAM2 DRC5 DRC9 DSE DTYMK DVL3 DYNLT5 EDN3 EEF1AKMT2 EEPD1 EIF3C EIF6 EPDR1 EPHB4 EPHX2 EPS8L2 ERAP1 ERAP2 ERICH1 ESPNL ETS2 EXO5 EXOC3 F2RL2 F7 FAAH FAAP24 FADS1 FAM184B FAM220A FAM229B FAM240C FBXW8 FCER2 FCRL5 FER FES FGF17 FGFR4 FHIP1B FIS1 FLVCR2 FN3K FOXD1 FOXN2 FUT2 FYCO1 GALK2 GALNT10 GATB GCDH GDF5 GFRA2 GLDC GLMP GNA12 GOLPH3L GORAB GP6 GPANK1 GPM6A GPR108 GPR132 GPR153 GPR17 GPR25 GPRIN1 GPX7 GRK4 GRPEL1 GSDMA GSDMB GSTCD GSTM3 GTF2A2 GTF2IRD2 GTF3C3 H3-3A HACD4 HAL HBP1 HDLBP HEATR1 HEATR3 HERC1 HFE HID1 HINT1 HIP1 HLA-A HLA-DMA HLA-DQA1 HLA-DQA2 HLA-DQB1 HLA-DQB2 HORMAD1 HOXA1 HOXA2 HOXA3 HOXA4 HOXA5 HOXA9 HOXD1 HPCAL1 HPSE HS3ST3A1 HS3ST3B1 HSD17B11 HSD17B3 HTATIP2 HTT HYCC1 ICAM3 ICAM5 ICOSLG IFITM5 IFNAR1 IKZF3 IL32 IL6ST ING1 ING5 INPP4B IPMK IPO8 IQCB1 IQCH IQGAP1 IRF5 IRF6 ITGA4 ITGB5 ITGB6 ITIH4 ITLN1 ITPKA ITPKC JAML JMJD7 KANSL2 KAT6A KCNG2 KCNMB3 KCTD2 KDELR2 KIAA0513 KIAA1143 KIF25 KIF3A KLC3 KLRC2 KRT12 KRTCAP3 LACTB LAMTOR5 LAP3 LAPTM5 LCMT1 LGALS9B LILRB2 LIMA1 LIMS2 LIN7A LIPM LITAF LMAN2 LNPEP LRFN4 LRR1 LRRC37A LRRC37A2 LRRC61 LRRC8C LRRCC1 LSAMP LSM8 LTK LY75 LZTS1 MAFB MAGEF1 MAP3K7 MAPK8IP1 MAPRE1 MAPT MARK3 MAST2 MBD5 MCCC1 MCF2L2 MCFD2 MCOLN3 MDH1B MED11 MED16 MED19 MED22 MED28 MED7 MEGF9 MEN1 METTL16 METTL27 MGAM2 MKNK1 MLXIPL MMEL1 MMP24OS MOB3C MPRIP MPST MPZL2 MPZL3 MRGPRE MRPL18 MS4A12 MSRA MTARC2 MTFR1 MTG2 MTMR3 MUC1 MUC4 MUSTN1 MVB12A MYL5 MYO1E MYOZ2 MYRF NAA30 NAAA NAB1 NAGLU NARS2 NCF1 NCR3 NCR3LG1 NDFIP1 NDUFAF1 NEK6 NFE2L3 NFIL3 NICN1 NLRP2 NME8 NMI NPIPB12 NPIPB7 NPIPB9 NQO2 NRBP1 NSL1 NT5DC2 NTAQ1 NTN5 NUCB2 NUCKS1 NUDT12 NUDT7 NUP133 NUP160 NUPR2 NXPE1 ODF2 OPN1SW OPRD1 OPRL1 ORMDL3 OS9 OSER1 OTUB1 OTX1 P2RY2 PACSIN2 PAQR6 PARK7 PCCA PDCD1 PDCD1LG2 PDCD5 PDIA6 PDLIM7 PDZD8 PEAK1 PGAM1 PGGHG PGGT1B PHOSPHO2 PHYKPL PIGV PIGX PIM3 PITRM1 PIWIL4 PJA2 PKIA PLA2G4B PLGRKT PLPP3 PLSCR4 PM20D1 PMF1 POLE3 POLR2E POLR2M PPP1CB PPP1R14A PPP1R14B PPP1R2 PPP2R3C PPP2R5A PPP5C PRCD PRDM15 PRKAB1 PRKCB PRKD3 PRKRIP1 PRMT6 PROC PROCA1 PRORP PRPF19 PRUNE2 PRXL2B PSMB9 PSMC3 PSMG1 PSMG2 PSPH PTAFR PTPRJ PUSL1 PWP2 RAB27A RAB29 RAB36 RABEP1 RAD51C RADIL RASIP1 RBCK1 RBFA RCE1 RDH13 RGS14 RGS19 RGS3 RHBDF2 RHBDL3 RIF1 RIT1 RNASE2 RNASE6 RNASET2 RNF130 RNF207 RNF40 RNF7 RNPS1 RPAP1 RPL36AL RPL9 RPS18 RPS5 RPS6KB1 RRN3 RSL24D1 RSPO4 RTEL1 RTF1 RUSC2 RWDD1 SCAND1 SCD5 SCNN1D SEC14L3 SEC23B SELENOT SEPTIN10 SEPTIN2 SERAC1 SERPINF1 SETD9 SETX SF3B1 SFMBT1 SFXN4 SGMS1 SH3BGRL3 SH3RF1 SHMT1 SIDT1 SIGLEC12 SIGLEC14 SKAP1 SKAP2 SLC15A4 SLC16A4 SLC20A2 SLC22A5 SLC25A26 SLC2A11 SLC2A8 SLC35F3 SLC39A10 SLC39A2 SLC41A1 SLC44A2 SLC52A1 SLC60A2 SLC66A2 SLC68A1 SLC9D1 SLFN11 SMARCE1 SMG5 SMG8 SMIM1 SMIM19 SMIM26 SNAPC4 SNRPC SNX32 SOHLH2 SP1 SPA17 SPART SPATA24 SPDYE12 SPDYE5 SPECC1L SPRED3 SPTBN2 SPTBN5 SRP54 SSU72 ST7L STARD10 STIMATE STING1 STK24 STMN3 STX16 STX17 STX3 SULF2 SULT1A1 SULT1A2 SUPT4H1 SUSD2 SVOPL SYCE1L SYNE2 TACC3 TAF1A TAP2 TAS1R3 TATDN3 TBKBP1 TBXAS1 TCF19 TCIRG1 TCP11L1 TEKTIP1 TESC TEX9 THAP5 THBS3 THUMPD3 TIE1 TIGAR TLCD5 TLR3 TM4SF19 TMBIM1 TMED5 TMED6 TMEM121B TMEM129 TMEM132A TMEM132E TMEM165 TMEM171 TMEM216 TMEM225B TMEM231 TMEM254 TMEM63C TMEM79 TMEM9B TNFRSF25 TNFRSF4 TNFSF4 TNS2 TOM1 TONSL TOP6BL TRABD2A TRDMT1 TRIM36 TRIM37 TRIM8 TRIP10 TRMT61B TRMT9B TSG101 TSPAN31 TSPO TSPYL1 TTC32 TUBG2 TUBGCP2 TUFM TWSG1 TXK TXN TYMP UBA7 UBASH3A UBE2F UBE2L3 UBXN2B UBXN7 UQCC1 UVSSA VAMP5 VAV3 VHL VPS9D1 WDR18 WHR1 WNT11 WNT3 XPO6 XRCC3 XTBD1 YIF1B ZBED4 ZBTB12 ZC3H12D ZDHHC4 ZFP62 ZFP90 ZKSCAN5 ZMYND15 ZNF215 ZNF217 ZNF236 ZNF254 ZNF300 ZNF318 ZNF468 ZNF497 ZNF529 ZNF585B ZNF696 ZNF726 ZNF764 ZNF783 ZNHIT1

Column: 12864_2026_13108_MOESM1_ESM.xls-Supplementary_Table_9-Unnamed_3
Genes (742): AANAT ABCC1 ABCF3 ABHD11 ABHD14A ACAD11 ACADM ACAT1 ACSS3 ACTN3 ACVR2A ADAM15 ADAMTSL4 ADCY3 ADCY7 ADH4 AFF3 AGAP4 AKIP1 ALAD ALDH9A1 ALG12 ALKBH5 ALOX15 ALOX5 ALOX5AP ALS2 AMZ2 ANKRD27 ANKRD35 ANKRD36 ANKRD36B ANKRD65 ANPEP ANXA4 ANXA6 AP1S3 APOLD1 APTX ARFGAP3 ARFRP1 ARHGAP22 ARL17A ARRB2 AS3MT ASGR2 ATAD3A ATAD3C ATF4 ATG4B ATIC ATL3 ATP1B1 ATP5MC2 ATP6V1G2 AUH B3GAT1 BAG4 BARD1 BARX2 BATF3 BBX BCAR1 BHMT BNIP2 BORCS7 BRD3 BRD3OS BRD7 BRINP3 BRK1 C19orf33 C1QTNF4 C1orf54 C4A C8orf33 C9orf43 CALM3 CAPN10 CAPZA1 CARD9 CARHSP1 CARMIL1 CASS4 CATSPER2 CATSPERB CAVIN1 CBX1 CCDC116 CCDC183 CCDC50 CCDC60 CCDC88B CCDC92 CCL20 CCND2 CCNO CCNT1 CCR5 CCS CD101 CD180 CD1B CD1E CD244 CD40 CD52 CD9 CDC26 CDCA4 CDK10 CEBPZ CENPO CEP170B CEP19 CEP85L CEP97 CEPT1 CERKL CERS5 CFAP251 CFAP44 CFDP1 CHMP1A CHMP4C CHP1 CHST13 CHSY3 CISD1 CLDN15 CLINT1 CLN8 CLOCK CMSS1 COG6 COMMD7 COQ8B CPEB4 CPLX1 CPNE1 CPTP CRELD2 CRK CRYBB2 CRYZ CTH CTSC CTU2 CWC15 CWF19L1 CXCL16 CXCL5 CXCL8 CXCR1 CYB5B CYB5D2 CYTH4 DAGLB DAP DDHD2 DDX59 DELE1 DEMA1 DENND11 DERL3 DESI1 DHODH DHX58 DIP2B DMPK DMRTA1 DMWD DNA2 DNAH10 DNAH5 DNAI7 DNAJC18 DNAJC21 DNMT3B DOCK7 DOK6 DPP9 DR1 DRAM2 DRC5 DRC9 DSE DTYMK DVL3 DYNLT5 EDN3 EEF1AKMT2 EEPD1 EIF3C EIF6 EPDR1 EPHB4 EPHX2 EPS8L2 ERAP1 ERAP2 ERICH1 ESPNL ETS2 EXO5 EXOC3 F2RL2 F7 FAAH FAAP24 FADS1 FAM184B FAM220A FAM229B FBXW8 FCER2 FCRL5 FER FES FGF17 FGFR4 FHIP1B FIS1 FLVCR2 FN3K FOXD1 FOXN2 FUT2 FYCO1 GALK2 GALNT10 GATB GCDH GDF5 GFRA2 GLDC GLMP GNA12 GOLPH3L GORAB GP6 GPANK1 GPM6A GPR108 GPR132 GPR153 GPR17 GPR25 GPRIN1 GPX7 GRK4 GRPEL1 GSDMA GSDMB GSTCD GSTM3 GTF2A2 GTF2IRD2 GTF3C3 H3-3A HACD4 HAL HBP1 HDLBP HEATR1 HEATR3 HERC1 HFE HID1 HINT1 HIP1 HLA-A HLA-DMA HLA-DQA1 HLA-DQA2 HLA-DQB1 HLA-DQB2 HORMAD1 HOXA1 HOXA2 HOXA3 HOXA4 HOXA5 HOXA9 HOXD1 HPCAL1 HPSE HS3ST3A1 HS3ST3B1 HSD17B11 HSD17B3 HTATIP2 HTT HYCC1 ICAM3 ICAM5 ICOSLG IFITM5 IFNAR1 IKZF3 IL32 IL6ST ING1 ING5 INPP4B IPMK IPO8 IQCB1 IQCH IQGAP1 IRF5 IRF6 ITGA4 ITGB5 ITGB6 ITIH4 ITLN1 ITPKA ITPKC JAML JMJD7 KANSL2 KAT6A KCNG2 KCNMB3 KCTD2 KDELR2 KIAA0513 KIAA1143 KIF25 KIF3A KLC3 KLRC2 KRT12 KRTCAP3 LACTB LAMTOR5 LAP3 LAPTM5 LCMT1 LGALS9B LILRB2 LIMA1 LIMS2 LIN7A LIPM LITAF LMAN2 LNPEP LRFN4 LRR1 LRRC37A LRRC37A2 LRRC61 LRRC8C LRRCC1 LSAMP LTK LY75 LZTS1 MAFB MAGEF1 MAP3K7 MAPK8IP1 MAPRE1 MAPT MARK3 MAST2 MBD5 MCCC1 MCF2L2 MCFD2 MCOLN3 MDH1B MED11 MED16 MED19 MED22 MED28 MED7 MEGF9 MEN1 METTL16 METTL27 MKNK1 MLXIPL MMEL1 MMP24OS MOB3C MPRIP MPST MPZL2 MPZL3 MRGPRE MRPL18 MS4A12 MSRA MTARC2 MTFR1 MTG2 MTMR3 MUC1 MUC4 MUSTN1 MVB12A MYL5 MYO1E MYOZ2 MYRF NAA30 NAA38 NAAA NAB1 NAGLU NARS2 NCF1 NCR3 NCR3LG1 NDFIP1 NDUFAF1 NEK6 NFE2L3 NFIL3 NICN1 NLRP2 NME8 NMI NPIPB7 NPIPB9 NQO2 NRBP1 NSL1 NT5DC2 NTAQ1 NTN5 NUCB2 NUCKS1 NUDT12 NUDT7 NUP133 NUP160 NUPR2 NXPE1 ODF2 OPN1SW OPRD1 OPRL1 ORMDL3 OS9 OSER1 OTUB1 OTX1 P2RY2 PACSIN2 PAQR6 PARK7 PCCA PDCD1 PDCD1LG2 PDCD5 PDIA6 PDLIM7 PDZD8 PEAK1 PGAM1 PGGHG PGGT1B PHOSPHO2 PHYKPL PIGV PIGX PIM3 PITRM1 PIWIL4 PJA2 PKIA PLA2G4B PLGRKT PLPP3 PLSCR4 PM20D1 PMF1 POLE3 POLR2E POLR2J3 POLR2M PPP1CB PPP1R14A PPP1R14B PPP1R2 PPP2R3C PPP2R5A PPP5C PRCD PRDM15 PRKAB1 PRKCB PRKD3 PRKRIP1 PRMT6 PROC PROCA1 PRORP PRPF19 PRUNE2 PRXL2B PSMB9 PSMC3 PSMG1 PSMG2 PSPH PTAFR PTPRJ PUSL1 PWP2 RAB27A RAB29 RAB36 RABEP1 RAD51C RADIL RASIP1 RBCK1 RBFA RCE1 RDH13 RGS14 RGS19 RGS3 RHBDF2 RHBDL3 RIF1 RIT1 RNASE2 RNASE6 RNASET2 RNF130 RNF207 RNF40 RNF7 RNPS1 RPAP1 RPL36AL RPL9 RPS18 RPS5 RPS6KB1 RRN3 RSL24D1 RSPO4 RTEL1 RTF1 RUSC2 RWDD1 SCAND1 SCD5 SCNN1D SCO2 SEC14L3 SEC23B SELENOT SEPTIN10 SERAC1 SERPINF1 SETD9 SETX SF3B1 SFMBT1 SFXN4 SGMS1 SH3BGRL3 SH3RF1 SHMT1 SIDT1 SIGLEC12 SIGLEC14 SIGLEC5 SKAP1 SKAP2 SLC15A4 SLC16A4 SLC20A2 SLC22A5 SLC25A26 SLC2A11 SLC2A8 SLC35F3 SLC39A10 SLC39A2 SLC41A1 SLC44A2 SLC52A1 SLC60A2 SLC66A2 SLC68A1 SLC9D1 SLFN11 SMARCE1 SMG5 SMG8 SMIM1 SMIM19 SMIM26 SNAPC4 SNRPC SNX32 SOHLH2 SP1 SPA17 SPART SPATA24 SPECC1L SPRED3 SPTBN2 SPTBN5 SRP54 SSU72 ST7L STARD10 STIMATE STING1 STK24 STMN3 STX16 STX17 STX3 SULF2 SULT1A1 SULT1A2 SUPT4H1 SUSD2 SVOPL SYCE1L SYNE2 TACC3 TAF1A TAP2 TAS1R3 TATDN3 TBKBP1 TBXAS1 TCF19 TCIRG1 TCP11L1 TEKTIP1 TESC TEX9 THAP5 THBS3 THUMPD3 TIE1 TIGAR TLCD5 TLR3 TM4SF19 TMBIM1 TMED5 TMED6 TMEM121B TMEM129 TMEM132A TMEM132E TMEM165 TMEM171 TMEM216 TMEM225B TMEM231 TMEM254 TMEM63C TMEM79 TMEM9B TNFRSF25 TNFRSF4 TNFSF4 TNS2 TOM1 TONSL TOP6BL TRABD2A TRDMT1 TRIM36 TRIM37 TRIM8 TRIP10 TRMT61B TRMT9B TSG101 TSPAN31 TSPO TSPYL1 TTC32 TUBG2 TUBGCP2 TUFM TWSG1 TXK TXN TYMP UBA7 UBASH3A UBE2F UBE2L3 UBXN2B UBXN7 UQCC1 UVSSA VAMP5 VAV3 VHL VPS9D1 WDR18 WHR1 WNT11 WNT3 XPO6 XRCC3 XTBD1 YIF1B ZBED4 ZBTB12 ZC3H12D ZDHHC4 ZFP62 ZFP90 ZKSCAN5 ZMYND15 ZNF197 ZNF215 ZNF217 ZNF236 ZNF254 ZNF300 ZNF318 ZNF468 ZNF497 ZNF529 ZNF585B ZNF696 ZNF726 ZNF764 ZNF783 ZNHIT1

Column: 12864_2026_13108_MOESM1_ESM.xls-Supplementary_Table_10-Unnamed_2
Genes (1512): AAGAB AAMP AANAT ABCA6 ABCA7 ABCC1 ABCC2 ABCC4 ABCC5 ABCF3 ABHD11 ABR ACADM ACAT1 ACKR2 ACR ACSL6 ACSM5 ACTN3 ACTR1A ACTR1B ACVR2A ADAM15 ADAM17 ADAM28 ADAM9 ADAMTS13 ADAMTSL4 ADCK2 ADCY3 ADCY4 ADCY7 ADCY9 ADK ADO AFF3 AGAP4 AGPS AHI1 AHNAK2 AJM1 AK3 AK4 AKAP10 AKAP9 AKIP1 ALDOA ALG11 ALG12 ALKBH5 ALOX15 ALOX5 ALOX5AP ALPK1 ALPL ALS2 AMN AMT AMZ2 ANKLE1 ANKRD35 ANKRD36 ANKRD36B ANKRD55 ANKRD65 ANKRD7 ANPEP ANTXR2 ANXA2R ANXA4 ANXA5 ANXA6 AP1S3 AP4B1 AP5B1 APEH APOA2 APOL6 APOLD1 APPL2 AQP12A ARFGAP3 ARFRP1 ARHGAP12 ARHGAP15 ARHGAP22 ARHGAP29 ARHGAP9 ARHGDIB ARHGEF11 ARHGEF25 ARHGEF35 ARHGEF39 ARID1A ARIH2 ARL17A ARL3 ARMC10 ARMH4 ARPC2 ARPIN ARRB2 ART3 AS3MT ASAH2B ASCL2 ASGR2 ATAD3A ATAD3B ATAD3C ATF1 ATG16L1 ATG4B ATG4C ATIC ATOSA ATP1B1 ATP2A1 ATP5MC2 ATP6V0A1 ATP6V1C2 ATP7B ATP9A ATRIP ATXN2L ATXN7 AUH AVPR1A B3GALT6 B3GNT9 BABAM1 BAG4 BARX2 BATF3 BBX BCAR1 BCAS3 BCL2L11 BCL9 BEAN1 BECN1 BGLAP BICRA BIK BLTP1 BLTP3A BLVRA BMPR1B BOK BORCS7 BPI BRD3 BRD3OS BRD7 BRIP1 BRK1 BSG BST2 BTNL9 C11orf21 C12orf60 C17orf100 C17orf67 C19orf33 C1GALT1 C1QBP C1QTNF4 C1orf115 C1orf56 C2orf92 C3orf18 C3orf62 C7 C8orf33 CACFD1 CACNA1I CACNA2D2 CACNB3 CAD CADM4 CALHM6 CALML6 CAMKV CAPN10 CAPS2 CAPZA1 CARD6 CARD8 CARD9 CARHSP1 CARMIL1 CASC3 CASS4 CATSPERB CATSPERQ CAVIN1 CAVIN4 CBLIF CBX1 CCDC102A CCDC107 CCDC116 CCDC122 CCDC150 CCDC17 CCDC18 CCDC183 CCDC186 CCDC192 CCDC28A CCDC50 CCDC60 CCDC7 CCDC88B CCDC92 CCL20 CCNO CCNT1 CCR1 CCR5 CCR6 CCS CD180 CD1B CD1C CD1E CD226 CD244 CD2BP2 CD300C CD302 CD40 CD52 CD5L CD6 CD9 CDC26 CDC34 CDC40 CDC42BPG CDCA2 CDCA4 CDH1 CDH16 CDHR4 CDK13 CDK3 CDKAL1 CDKL2 CDKN2D CEBPZ CEBPZOS CENPO CEP170B CEP19 CEP250 CEP43 CEP85 CEPT1 CERCAM CERKL CERS2 CERS5 CFAP251 CFAP44 CFDP1 CHKB CHMP1A CHMP4C CHP1 CHRAC1 CHST13 CHSY3 CIMAP1B CISD1 CLDN15 CLEC12A CLEC7A CLIP1 CLN3 CLN8 CLNS1A CLOCK CLP1 CLYBL CMSS1 CNPY4 CNTNAP1 COA8 COASY COG6 COL19A1 COMMD7 COQ8B COX15 COX4I2 CPEB1 CPEB4 CPLX1 CPNE1 CPOX CPQ CPSF4 CPTP CREG1 CRELD2 CREM CRK CRTC3 CRYBB2 CRYL1 CSTF2T CTH CTSC CTSS CTSW CTU2 CUL1 CUL2 CWC15 CWC25 CXCL5 CXCL8 CXCR1 CXCR2 CYB5B CYB5D2 CYBRD1 CYP19A1 CYP1A1 CYP3A5 CYP4V2 CYTH3 DAG1 DAGLB DALRD3 DAP DBN1 DBNL DCAF16 DCC DCLK1 DCPH1 DCPS DDHD2 DDX19B DDX52 DDX59 DELE1 DEMA1 DENND11 DENND1B DENND5B DENND6A DERL3 DET1 DGAT1 DGKD DGKE DHDDS DHFR2 DHRS7 DHTKD1 DHX35 DHX58 DIP2B DLD DMPK DMRTA1 DMWD DNA2 DNAH10 DNAH5 DNAH7 DNAJA4 DNAJC13 DNAJC18 DNAJC21 DNAJC27 DNMT3B DOCK7 DOK6 DOK7 DPF2 DPH3 DPP9 DR1 DRAM2 DRC5 DRC9 DRD4 DSE DTWD2 DTX4 DTYMK DVL3 DYNC1LI2 DYNC2LI1 DYNLT2B DYNLT5 EDN3 EEF1AKMT2 EEF2 EEPD1 EFCAB14 EFCAB8 EFHD2 EFNA3 EFR3B EHD4 EHHADH EIF2B1 EIF3C EIF3F EIF6 ELAC1 ELOVL1 EMILIN1 ENDOD1 ENPP3 ENTR1 ENTREP3 ENY2 EP300 EPB41L4A EPS8L2 ERAP1 ERAP2 ERCC8 ERICH1 ESS2 ETS2 ETV7 EVA1C EVL EXOC3 EXOC3L4 EXOSC6 F10 F11 F7 FAAH FADS1 FADS2 FAM162B FAM171A1 FAM184B FAM185A FAM20B FAM229B FAM89A FAM89B FANCA FANCD2 FANCM FAR1 FARP2 FBXL2 FBXL20 FBXW8 FCER2 FCGR2B FCHO1 FCN1 FCRL5 FDPS FES FGF2 FGFR4 FHIP1B FIS1 FKBP1B FKRP FKTN FLCN FLII FLNB FLVCR1 FN3K FN3KRP FNDC10 FOXK1 FOXN2 FRAS1 FSD1L FTCDNL1 FUT2 FUT7 FZD1 GAD1 GALC GALNT10 GATB GATD3 GBA1 GCDH GDF5 GDPD3 GIGYF1 GLDC GLYCTK GMEB2 GMPPB GNA12 GNAI2 GNB1 GNB2 GNG8 GNL3 GNPDA1 GOLGA6L4 GOLPH3L GOPC GOSR2 GP1BA GP6 GPBP1L1 GPN1 GPR108 GPR132 GPR137 GPR141 GPR153 GPR17 GPR18 GPR25 GPR35 GPRIN1 GPSM1 GPX1 GPX4 GPX7 GRK4 GRPEL1 GSDMA GSDMB GSTCD GSTM3 GTF2A2 GTF2I GTF2IRD2 GTF3A GUCY2C GUSB GZF1 H3-3A HACD4 HAUS6 HCK HCN3 HDAC7 HDDC2 HDHD2 HDLBP HEATR1 HEATR3 HEMK1 HERC1 HGFAC HIBADH HID1 HINT1 HMGN1 HMGN2 HMGXB4 HOOK2 HORMAD1 HOXA1 HOXA2 HOXA3 HOXA4 HOXA5 HOXA6 HOXA9 HOXD1 HPCAL1 HPSE HRNR HS6ST1 HSBP1L1 HSD17B3 HSDL2 HSF1 HSF2 HSP90B1 HSPB9 HTT HYCC1 HYCC2 IBTK ICA1 ICAM3 IFI27L2 IFI35 IFITM2 IFITM5 IFNAR1 IFT56 IHO1 IKZF3 IL11RA IL12RB2 IL18RAP IL23R IL24 IL27 IL33R ILRUN IMPG2 INAVA INCENP ING1 ING5 INPP4A INPP4B INPP5E INPP5K INSIG2 INTS11 IP6K2 IPMK IPO8 IQCH IQGAP1 IRF3 IRF5 IRF6 IRGM IRGQ ISM1 ITGA4 ITGB1BP1 ITGB3 ITIH3 ITIH4 ITLN1 ITPKA ITPKC IZUMO1 JAK1 JAKMIP3 JAML JARID2 JMJD7 KANK1 KANK4 KANSL1 KANSL2 KAT6A KCNE3 KCNG2 KCNH4 KCNJ2 KCTD2 KCTD9 KDELR2 KDELR3 KDM4C KDM7A KIAA0408 KIAA0513 KIF24 KIF3A KIN KIR2DL1 KISS1R KLF12 KLHDC8A KLHDC8B KLHL25 KLHL30 KLKB1 KLRC2 KRI1 KRT36 KRTCAP2 KRTCAP3 KTN1 LACTB LAMC1 LAMTOR5 LANCL1 LAP3 LASP1NB LAT LATS1 LCN15 LCN2 LGALS1 LGALS2 LGALS9B LIAS LIFR LILRA6 LIMA1 LIME1 LIMS2 LIPA LITAF LLGL2 LMAN2 LMF2 LNPEP LONP2 LPCAT2 LPGAT1 LPXN LRBA LRCH1 LRFN4 LRPAP1 LRR1 LRRC1 LRRC37A LRRC37A2 LRRC61 LRRC8C LRRCC1 LRRK1 LSM8 LSR LTBP3 LTK LTN1 LURAP1 LUZP1 LY75 LYN LZTFL1 LZTS1 MAB21L2 MACROD2 MAGEF1 MAMDC4 MAMSTR MAN2A1 MANEA MAP10 MAP1S MAP3K5 MAP3K7 MAP3K7CL MAPK3 MAPK8 MAPK8IP1 MAPK9 MAPKBP1 MAPRE1 MARK3 MARS1 MAST2 MAST3 MATN1 MB21D2 MBD5 MBTD1 MC1R MCCC1 MCEE MCF2L MCM4 MCOLN3 MDH1B ME2 MED11 MED16 MED19 MED22 MED24 MED28 MED7 MED8 MEGF9 MEIKIN MEMO1 MEN1 METAP1 METTL16 METTL25B METTL27 MFHAS1 MFN1 MGAT3 MIER1 MIS12 MKNK1 MLX MLXIPL MMEL1 MMP11 MMP17 MMP21 MMP24OS MOB3C MOCOS MON1A MOV10 MPLKIP MPPED2 MPST MPZL2 MPZL3 MRPL10 MRPL18 MRPL20 MRPL48 MRPS33 MRPS35 MS4A7 MSH4 MST1 MST1R MSTO1 MT1A MTA2 MTARC2 MTFR1 MTMR3 MTPAP MTX1 MUC1 MUSTN1 MXD3 MXRA8 MYO10 MYO15B MYO5A MYO7B MYOZ2 MYRF MZF1 MZT2A NAA80 NAAA NAB1 NADK NAGLU NAPEPLD NARS2 NBEAL2 NBPF1 NCF1 NCKIPSD NCOA1 NCR3LG1 NDFIP1 NDUFA13 NDUFAF1 NEFH NEIL2 NEK1 NEK8 NELFCD NEURL2 NEURL4 NFAT5 NFATC1 NFATC2IP NFE2 NFE2L3 NFIL3 NFRKB NHLH1 NICN1 NINJ1 NKD1 NLRC4 NLRP2 NME8 NMI NNMT NOL10 NOL4L NOMO1 NPEPL1 NPEPPS NPIPA1 NPIPB6 NPIPB7 NPIPB9 NQO1 NRBP1 NRF1 NSFL1C NSG2 NSL1 NT5C3B NT5DC2 NTAQ1 NTN5 NUCB2 NUCKS1 NUDT12 NUDT17 NUP133 NUP160 NUP93 NUTM2A NXPE1 ODF2 OPN1SW OPRL1 OR10AD1 OR13A1 ORAI2 ORC4 ORMDL3 OS9 OSBPL7 OSCP1 OSER1 OTUD3 OTUD7B OXR1 P2RY6 P4HA2 P4HTM PACSIN2 PAFAH2 PANK4 PAOX PAPLN PARK7 PARP12 PBX1 PCBD1 PCBP2 PCCA PCDHGB6 PCMTD2 PCNX1 PCNX2 PDCD1 PDCD1LG2 PDCD5 PDE6G PDGFB PDIA6 PDLIM7 PDXDC1 PEAK1 PFKFB4 PGAM1 PGAP3 PGGHG PGGT1B PHKG2 PHOSPHO2 PHPT1 PIAS3 PIGH PIGN PIGV PIGX PIK3CA PIM3 PIP4K2B PITPNB PITPNC1 PJA2 PKIA PKP2 PLA2G4B PLAC9 PLAU PLB1 PLCB3 PLCL1 PLD6 PLEK PLEKHA5 PLEKHB1 PLEKHM1 PLGRKT PLPP3 PLSCR4 PM20D1 PM20D2 PMF1 PMM2 PNKD PNMT PNPLA6 PNPO POFUT4 POLE3 POLH POLR2E POLR2J2 POLR2J3 POLR3GL POLR3H POM121 POM121C POMC POMGNT1 PPA2 PPCDC PPIAP40 PPIF PPIL4 PPM1G PPP1CB PPP1R14A PPP1R14B PPP1R2 PPP1R21 PPP2R2B PPP2R2C PPP2R3C PPP2R5A PPP2R5E PPP5C PRDM15 PRDM4 PRDX1 PRDX5 PRICKLE4 PRKAR2A PRKCB PRKD2 PRKD3 PRKRIP1 PRM1 PRMT6 PROC PROCA1 PROK2 PRORP PRPF19 PRPSAP2 PRR11 PRR13 PRSS8 PRUNE2 PRXL2B PSMA6 PSMB5 PSMC3 PSMD4 PSMD6 PSME3IP1 PSMG1 PSMG2 PSPH PTK2 PTPN13 PTPRJ PTRHD1 PUSL1 PVR PWP2 PXT1 QPCT QRICH1 RAB17 RAB27A RAB29 RAB2A RAB34 RAB36 RAB37 RAB3C RAB5C RAB6A RAB6B RABEP1 RAC1 RAD50 RAD51C RAPGEF3 RAPGEF6 RAPSN RARRES2 RASA4B RASIP1 RASSF1 RAVER1 RAVER2 RBFA RBIS RBM17 RBM22 RBM23 RBM43 RBM6 RBPMS2 RCC1L RCE1 RCL1 REEP3 RELCH REST RETREG3 RFT1 RFTN2 RGCC RGS12 RGS14 RGS19 RGS3 RHOBTB3 RHOH RIF1 RIPK2 RIT1 RITA1 RMI2 RMND1 RNASE2 RNASE6 RNASET2 RNF115 RNF123 RNF130 RNF166 RNF212 RNF40 RNF7 RNFT1 RNPEPL1 RNPS1 RPAIN RPAP1 RPL22L1 RPL23A RPL36AL RPL9 RPRD2 RPS5 RPS6KA1 RPS6KA2 RPS6KB1 RPUSD4 RRAS2 RRN3 RSL24D1 RSPO4 RTEL1 RTF1 RTN4 RUFY1 RUSC2 RWDD1 SAE1 SARM1 SBK1 SCAMP3 SCAND1 SCD5 SCLT1 SCLY SCNN1D SDF4 SDHAF4 SEC14L3 SEC16A SEC23B SELP SEMA4A SENP7 SEPTIN10 SEPTIN2 SEPTIN4 SEPTIN8 SEPTIN9 SERTM1 SETD9 SETDB1 SETX SF3B1 SFMBT1 SFN SFR1 SFTPA2 SFXN1 SFXN4 SGF29 SGMS1 SGSM2 SH2B1 SH3BGRL3 SH3RF1 SHC2 SHMT1 SHROOM1 SIDT1 SIGLEC14 SIGLEC5 SIRT3 SKAP2 SLC16A14 SLC16A3 SLC20A2 SLC22A1 SLC22A4 SLC22A5 SLC25A26 SLC25A39 SLC25A44 SLC26A6 SLC2A11 SLC30A6 SLC35D1 SLC35F3 SLC39A10 SLC39A11 SLC39A13 SLC41A1 SLC41A3 SLC44A2 SLC44A3 SLC51A SLC52A1 SLC60A2 SLC66A2 SLC68A1 SLC6A7 SLC8A1 SLC9A3 SLFN11 SLX4IP SMAD2 SMAD4 SMARCE1 SMG8 SMIM19 SMIM26 SMIM35 SMU1 SNAPC4 SNRNP35 SNRPB SNRPB2 SNRPC SNX20 SOFU1 SOHLH2 SP1 SP110 SP140 SP140L SPART SPATA24 SPATA25 SPC24 SPCS1 SPDL1 SPDYE16 SPDYE5 SPECC1L SPEN SPMIP3 SPMIP5 SPNS1 SPRED3 SPTBN2 SPTBN5 SRD5A3 SRP54 SSBP4 SSR3 SSU72 ST3GAL6 ST7L STAB2 STAC2 STAC3 STAM2 STAP2 STARD10 STARD3 STIMATE STING1 STK10 STK17B STK24 STK25 STK38 STMN3 STPG4 STX17 STX3 SUCLG2 SUFU SULT1A1 SULT1A2 SUPT4H1 SUSD2 SYCE1L SYDE1 SYNGR1 SYT11 TAB1 TAB2 TAC3 TACC1 TACC2 TACC3 TAF11 TAF1A TARBP2 TARS2 TAS1R3 TAS2R60 TATDN3 TBC1D14 TBC1D16 TBC1D7 TBKBP1 TBX18 TBXAS1 TCF25 TCF7L1 TCIRG1 TCP11L1 TCTA TDG TDP2 TEAD3 TEKTIP1 TESC TEX14 TEX9 TFAM TFCP2L1 THADA THAP6 THBS1 THBS3 THOC7 THUMPD3 TIE1 TIGAR TLCD5 TLR3 TLR5 TM4SF1 TM4SF19 TM9SF4 TMBIM1 TMED1 TMED2 TMED5 TMED6 TMEFF1 TMEM129 TMEM132A TMEM165 TMEM17 TMEM171 TMEM177 TMEM216 TMEM225B TMEM232 TMEM258 TMEM259 TMEM54 TMEM63C TMEM79 TMEM89 TMTC1 TMTC3 TMX2 TNFAIP6 TNFRSF18 TNFRSF25 TNFRSF6B TNFSF15 TNFSF4 TNNT3 TNRC6A TNS2 TOM1 TONSL TOP3A TPCN2 TPPP TRDMT1 TREX1 TRIM36 TRIM37 TRIM65 TRIM8 TRIP10 TRIP6 TRIQK TRMT61A TRMT61B TRPC4AP TRPM4 TRUB2 TSG101 TSHZ3 TSPAN16 TSPAN32 TSPAN9 TSPO TSPYL1 TST TTC32 TTC33 TTC34 TTC9C TTLL12 TUBGCP2 TUFM TULP1 TWIST2 TWSG1 TXK TXN TXNL4A TYMP TYW1B UBA7 UBAC2 UBASH3A UBE2F UBE2L3 UBE2R2 UBLCP1 UBXN2B UBXN7 UCKL1 UFL1 UGDH UGGT1 UNC80 UPK3BL1 UQCC1 UQCC6 UQCR10 USO1 USP1 USP33 USP36 USP49 USP53 UTP18 UTP25 VAMP5 VANGL2 VHL VIT VN1R1 VNN1 VPS35L VPS41 VPS45 VRK3 VSIR WASHC1 WDR33 WDR41 WDR6 WDR83OS WNT11 WNT3 WNT4 XPO6 YDJC YWHAB YY1 ZBED4 ZBTB4 ZBTB7A ZC3H12D ZDHHC11 ZDHHC18 ZDHHC4 ZDHHC7 ZFAND4 ZFP90 ZFTA ZKSCAN5 ZMAT5 ZNF10 ZNF124 ZNF132 ZNF142 ZNF180 ZNF195 ZNF215 ZNF229 ZNF236 ZNF276 ZNF300 ZNF318 ZNF418 ZNF529 ZNF568 ZNF579 ZNF585A ZNF585B ZNF639 ZNF664 ZNF667 ZNF670 ZNF683 ZNF688 ZNF696 ZNF764 ZNF768 ZNF783 ZNF837 ZNHIT1 ZNHIT3 ZPBP2 ZSCAN18 ZSCAN21 ZSWIM7

Column: 12864_2026_13108_MOESM1_ESM.xls-Supplementary_Table_12-Suppplementary_Table_12_PWAS_in_an_independent_proteomics_dataset
Genes (148): ADH5 ADH6 ADM ANXA4 APCS APOC1 APOL3 APP ARL3 B3GNT2 BPI C5 C8G CADM2 CALCB CBLN1 CD274 CD48 CHRDL2 CLIC5 CLSTN1 CNRIP1 CNTN1 CPNE1 CRK CTSS CXCL11 CXCL16 DCLK1 DDOST DSC2 ECM1 EFEMP1 ELANE ENTPD6 EPHA2 ERAP1 ERAP2 F2 F7 FBLN1 FCGR2A FCGR2B FCGR3A FCGR3B FCMR FCN1 FCRLB FER FGFBP3 FGFR3 GCA GKN2 GSN GSS GZMK HDGF HEBP1 HGFAC HINT1 HMBS HP HTATIP2 HYAL1 ICAM5 ID1 IDI2 IGLL1 IL12B IL18R1 IL1R1 IL1R2 IL1RN IL23R IL27RA IL33R IL7R INHBC IRF3 ITLN1 KLB KLKB1 KREMEN1 KYNU LILRA4 LILRB2 LILRB5 LRP4 LRPAP1 LY75 LY9 MAN2B2 MAPKAPK2 MATN4 MESD MMP9 MST1 MXRA8 NAAA NADK NCAM2 NCF1 NEGR1 NOG NPTXR NQO1 NTF3 NTM NUDT12 PDCD6 PDIA5 PIGR PIP PLCG2 PLG PLXNB2 PNKP PPIF PSG9 PSMD9 RARRES2 RET RGMA RGMB RHOC RIPK2 RNASE2 RTN4R SEMA3E SEMA4A SERPINF1 SHMT1 SIGLEC5 SLIT2 ST13 STAT3 STX18 TIE1 TMED2 TMEM132A TNFRSF10D TNFRSF1A TNFSF15 TNFSF8 TRIL TYMP UCMA VSIR
